Paper: PMC10656622
Source: Rummagene, which extracts columns of genes from supplementary tables. Genes are given as human symbols even where the study used another organism, and not in the table's order.

Column: Table2.DOCX-0-Gene
Caption: Click here for additional data file
Genes (13): UXT, HDAC4, S1PR3, AKT3, IGFBP5, TGFBR1, IGFBP3, KIF3B, SIRT1, SEPTIN7, EIF3K, IGF1, MSTN
